Gene lists read by software from the paper's tables and supplementary files (Rummagene). Names were converted to human gene symbols, whatever the organism studied; row order is not kept.

Genes (7): EEF1A1, ABCC1, DNMBP, MT-CO3, GAPDH, HSPA1A, PDIA6
Column: genes-16-00587.nxml-Table_1-Gene_Name

Paper: PMC12111738
